Source: Rummagene, which extracts columns of genes from supplementary tables. Genes are given as human symbols even where the study used another organism, and not in the table's order.

Genes (15): SLPI, SCIN, CFB, ANPEP, RPL35, TRIM72, HLA-A, SLC25A24, ALDH18A1, ANKRD2, COX7A1, MCM2, COQ8A, GNPDA1, MYOZ1
Column: BJR-13-2046-3758.135.BJR-2023-0323.R1.nxml-Table_II-Gene_name

Genes (6): GOLM1, H1-1, ABCE1, AIF1, VPS28, APOF
Column: BJR-13-2046-3758.135.BJR-2023-0323.R1.nxml-Table_III-Gene_name

Paper: PMC11090216
